Paper: PMC10951204
Gene lists read by software from the paper's tables and supplementary files (Rummagene). Names were converted to human gene symbols, whatever the organism studied; row order is not kept.

Column: 41598_2024_Article_56831.nxml-Table_2-Gene
Genes (21): CDC5L, CSTF3, GATAD2A, IFT57, INTS12, LPGAT1, LRRC20, LYSMD3, MGA, MLLT3, NIFK, NKTR, PHF20L1, PPP1R13L, RNF44, SENP7, SF3B1, TAF1D, USP37, WDR33, ZCCHC7
